Source: Rummagene, which extracts columns of genes from supplementary tables. Genes are given as human symbols even where the study used another organism, and not in the table's order.

Genes (324): MPI, PLCB1, CCDC88C, FST, SH3KBP1, SMG6, TYSND1, CD200R1, MAML1, FYN, ZNF627, TEAD4, PMS2, PIP5K1A, NUP62CL, CDC14A, CCT5, TRAPPC12, YES1, RPL32, FAM13A, PDPR, PKN1, HMGN5, OGFOD3, MCCC2, SIRT7, DHX37, VMO1, NTAN1, RPH3A, CFAP36, RPS27A, PTPN1, GNL3L, FAM234B, TPP2, AP1G1, UBE2V1, ATXN1, CDV3, ITGB1BP1, ZNF536, BEND3, UXT, CPXM1, ENTPD5, ASXL2, CDC25A, RPL7A, C6orf132, CUX1, SDF2, PCBP2, ZNHIT2, PIBF1, DECR2, AKAP5, ZBBX, PUM2, CAVIN3, HOXA11, SLAIN1, HLA-DOB, ARHGEF10L, UQCRB, MERTK, ALKBH8, CTBP1, UTP25, RERE, ANKLE1, F12, CYSRT1, PLPP2, FCHSD2, TMPRSS13, HAND2, ASAH1, SFTPD, CNPY2, EPHA10, PHF1, ROMO1, ITGA2, SERTAD3, NNMT, ABCB1, CLCN6, SRPK2, SDF4, TNRC6C, CIAO1, LARP4B, XTBD1, ZSCAN12, ACLY, HNRNPL, ZNF593, CDK11B, CALD1, COPG1, PRDM10, TGFBR3, FCRL3, GEMIN8, IQCB1, BATF3, ETF1, ADAMTS1, SYBU, MTX1, FTH1, TRIP6, SLC25A26, SLC6A15, LAMTOR3, SAMD3, PPAT, COBL, SEPHS1, PABPC5, PBX3, DNAJC11, MOSPD1, HSF1, G2E3, UCK1, RLIG1, TFAP2A, ZBTB44, RPLP1, PPP1R15B, ZKSCAN7, ARL16, KMT2C, ACER3, RABEP1, SEZ6L2, VPS28, SERPINE1, NDUFA3, HRAS, PPM1N, FBLN7, GPKOW, VPS41, SLC35C1, GALNT10, JUP, CAPRIN1, GPR146, ELMO2, HINT2, CBL, CCDC24, IL6, TNRC6A, NAT9, CEP57L1, TULP4, TMOD1, FOSL2, ZFAND3, SELENOM, ELAPOR1, TEAD2, RBM43, BTBD2, PSAT1, MGAT3, MTFP1, RNF212, NXPE3, CHI3L2, CARD14, NDUFS3, DGAT2, ZC3H11A, PROKR2, KCTD18, ZNF335, NBPF10, DDB1, CCDC60, ZNF16, KLHDC10, CARD10, ROCK2, TFPI, RPL7, MSR1, LCLAT1, CCDC93, BTG3, EML1, CCDC28A, BAZ1A, OMA1, COMMD4, ILDR2, LUC7L3, GUSB, ZNF669, SNN, P2RY8, NECTIN3, PPP2R1B, UTRN, CTHRC1, SSBP3, MEX3A, GOLIM4, ZNF365, DVL3, SELENOS, C1orf74, TAF1A, ZNF777, DPAGT1, EIF6, TMTC2, CREB3L2, TIMM44, SPAG7, TOMM40, NIF3L1, MRTO4, BBS1, SCAMP2, OSBPL8, EIF3B, PIWIL4, RPL15, ZNF683, MCM3, CMTM1, MED11, CYFIP2, LRRFIP2, FLCN, PRELID1, CRIPT, GFI1B, CELF1, ANKRD26, STOML2, POLG, RWDD2A, ERCC1, GARRE1, SOX7, RECK, RGL3, HSPB8, ABCD1, RWDD4, WDR13, IKBIP, MUC20, AMFR, ATP6V0D2, GAMT, EWSR1, ZNF37A, KRT18, PIN4, EEF1A1, GDPD4, NARS2, GRK6, AK4, LARP1B, ESS2, ZNF148, FBXO44, POLR2G, ZNF691, NCOA1, PPP2R5D, SLC25A43, NAA10, PRRC2A, PRCC, NCDN, PIP4K2A, SMAD6, PREP, NFATC2IP, ERCC6L, SGTB, PLOD3, ZNF571, RPL29, FOXRED1, OR2T12, TTC9, PDLIM5, TUSC2, SH3GL2, RIPOR2, CYP11A1, ANAPC11, YIF1B, CLPTM1L, FYB1, ZNF706, ZSCAN32, WWP1, SLCO3A1, ARHGAP25, MAP3K7, SHC1, TMEM263, PLAA, TCF19, KRT17, SPTSSB, PREX1, FAR1, NEIL3, SGO1, RPS3A, HMGN3
Column: 12263_2019_633_MOESM2_ESM.xlsx-Sheet1-Gene_symbol
Caption: transcripts were differentially altered (p ≤ 0.05) in responders compared to non-responders. Of these, **2**  List of significantly (p ≤ 0.05) differentially altered gene transcripts in responders compared to non-responders adjusted for age and gender. (XLSX 622 kb)

Genes (52): ZNF263, CREB1, GLIS3, HIF1A, PATZ1, RUNX2, TWIST1, SMAD3, MEIS1, XBP1, TAL1, ESX1, TRERF1, JUN, TSHZ1, ZNF143, ETS1, TFEB, KLF4, ESRRB, NR3C1, ARNT, ZFX, YY1, HSF1, NFIB, VSX2, GTF2I, SRF, SOX2, ESR2, STAT3, SP1, MYOD1, SP2, E2F4, BATF, STAT6, STAT5A, YBX1, NANOG, NRF1, PROX1, CDX2, MEF2A, MYC, NR3C2, E2F1, HOXA10, E2F2, FOXP3, TFCP2L1
Column: 12263_2019_633_MOESM4_ESM.xlsx-Sheet1-Transcription_Factors
Caption: significantly differentially altered in responders compared to non-responders including the TF hepatic nuclear factor **4**  Results from the transcription factor analyses. (XLSX 16 kb)

Genes (644): ASPHD1, BLTP2, KRT72, AGFG1, DENND11, TBX3, CDC42EP1, TFAP2A, SERPINE1, EWSR1, PDS5B, ONECUT2, SPAG7, CDK2, CHCHD5, UBE2J2, C12orf76, RPS16, LSM2, BMS1, TCEAL1, COL4A6, MSL3, ROMO1, ZFP91, ATP5MC1, ZDHHC20, DDX55, DDX49, KLHL9, NR2C1, RPS2, PDIA4, STXBP5, PTGFRN, TNNC2, APOBEC3F, CRIPT, PPP1R15B, TMOD1, ADH5, AGK, GOLIM4, SLK, NR2C2AP, OAZ1, WSB2, COMTD1, TRIP12, FUBP1, SCAF11, HNRNPA1, EIF3E, ADD1, PLP1, FLCN, MMP28, AP4E1, RNF4, WRNIP1, RPL35, MLYCD, GPR146, USP11, SPRED1, CASK, CTPS2, APLP2, ZIK1, HBB, CRBN, POTEF, CXCL5, RPS7, RCC2, RPS14, PREP, ANP32A, FAM234B, HS2ST1, ZNF611, DDT, MPV17, CYB5D2, TUT1, CPT1A, POTEM, IER5L, EEF1A1, BMPR2, ARF3, CEBPA, SUPT3H, FBXO9, PROKR2, PLEKHM1, NCF2, TMBIM6, FAM167A, TMEM170B, HSP90AA1, TOM1, RFTN1, NIPBL, ACER2, ZNF200, CYB5A, CERCAM, DDX3X, RPL27, DNAJB4, NPM3, C6orf132, RETREG1, METTL23, OSM, MMUT, ABI2, EPHA10, ALKBH8, PNMA1, RAB3IP, SAMD9, ZNF692, IP6K2, UBA6, MAML1, CGRRF1, GCLC, FEZ1, DSTYK, RPL36, JMJD6, SLC25A43, ZNF638, UGP2, GUSB, ARL6IP1, CYSRT1, PPP1CB, SYK, UXT, SARS2, BUB1, RPF2, NAT9, GRAP, KMT2C, MAP3K7, FBLN7, PI4K2B, KAT5, GTF2IRD1, KCTD8, DCTN2, NEURL2, CD99L2, TFPI, PAOX, VEGFB, PSPC1, NUDT13, ST6GALNAC1, SUPT6H, GPR183, NENF, PAXBP1, ANKRD39, NFATC3, ZFTRAF1, NUAK2, MPIG6B, ZNF703, MATR3, RPS4Y2, HEY1, MTX1, SLC30A5, RPL13A, ERBB3, INO80, MYADML2, RPLP2, TMEM134, FBXO22, KLF11, WDR4, KRT8, ZNF343, FEM1C, CHST3, CNPY2, DYNLL1, SPAG9, DGCR8, TRA2B, RGS10, RPN1, UBE2Z, SNRPG, EFEMP1, RASSF7, NDUFA6, AKAP10, PIK3CG, RPLP0, UBE2E3, PHC3, VCF2, SRSF2, RAC1, SRCAP, ANKRD26, STAMBP, POLR2G, POLR2B, DYRK4, RPL14, GOSR1, ATP9B, RFXANK, STXBP1, NUDT21, SSR4, RC3H2, ANKRD17, BCKDHB, GNLY, CTTN, TACC1, CALD1, MTERF1, CIRSR, RPL17, FAR1, ZNF23, GPKOW, C12orf57, EME1, VDAC3, COMMD6, AGTPBP1, HNRNPL, NBPF1, SDHAF3, SNX22, TMEM42, LIN7C, MYLK, PUM2, EIF3A, LCP1, TRMT1, ATP5ME, APPBP2, SLC45A4, U2AF1L4, PGAM5, RPS8, CYTH2, SKP1, FTH1, ADAMTS1, DVL3, CPNE2, SINHCAF, KCNMB4, RBBP4, RFNG, PGK1, ITPA, AIM2, RPL12, MAPK14, FXR1, ZSWIM3, CSNK1A1, PGAP6, EIF2S3, HINT1, STAG1, AMFR, RBX1, RAPH1, GEMIN8, HCFC1, ALDH3B1, HOOK2, SEC14L4, MECOM, PIK3R1, MKI67, PXN, MSN, OST4, LYRM9, ANK1, LY75, STUB1, MIF, RWDD2A, PARN, SUMF2, BST2, SETD9, APIP, MRTO4, B3GAT1, NAA25, G2E3, C1orf35, OR2T12, SMAD7, DNAJC7, ACRBP, EXOG, PILRB, ZNF274, FDX2, MCCC2, C4orf46, SH2D3A, CANX, COBL, TENT2, RPRD2, APH1A, RAB8B, FASTKD4, CAP1, SELENOS, FCHSD2, GPSM2, HDDC3, WDR13, ARID2, SSTR1, ZNF212, JHY, TSLIG3C, LYRM1, RANBP9, VOPP1, SERTAD3, USB1, CFAP68, TAGLN, RPL34, UGGT1, RRM2B, NR3C1, PRPF39, CTU2, C8orf58, ATG4D, ATP2C1, DNAJB11, TSEN2, GNB5, NT5DC1, TOPORS, TLE4, ACER3, LSG1, CDC42, PIBF1, CUL4A, TMSB10, RB1CC1, MS4A14, UBR3, POLR2H, HNRNPA3, TRAPPC11, SLC36A1, CDK9, ATXN1, GID4, HNRNPH1, AK4, FLI1, TMEM250, SLC25A26, ZNF524, DPH5, ABT1, CARD10, KCTD9, MRPL52, CBL, DGKA, RPL18A, MED17, SMIM5, NCOA1, ERCC8, NBPF10, DDB1, MSL2, HMGXB4, DCAF6, HERPUD2, MORC4, MERTK, CSTF3, AKAP13, PQBP1, HNRNPC, JUP, TRMT10B, FAM135A, SPATA24, FANCI, FBXO5, HPGD, ATP5MJ, BTRC, ZMYND12, RPAIN, UBASH3A, SDHAF1, NSFL1C, UTS2, HAX1, ABCC4, LINS1, WWP1, CSE1L, QRICH1, PLK4, OXSM, PPIB, SPC25, SEC22C, KRT7, SURF1, NECAB3, FMNL3, CNOT6, CAV2, RIPK4, PROSER1, ARRB2, UQCRH, TPP2, SLC1A4, ABCB10, MGAT3, NUFIP2, RPS12, METRNL, SLC71A1, FOXA1, MBNL3, RPS26, PHF2, YBEY, TOPBP1, MAP3K7CL, SOX7, ATIC, OLFM1, IL9R, SNRNP48, U2AF1, FCHO2, SRSF7, SNRPD2, POLR1H, FAAP24, TCF19, PDE10A, ICAM2, RCC1L, MED28, JDP2, PRKDC, RPL29, BTBD7, XPA, ASAH1, RLF, DAP3, RRBP1, TMEM243, GPATCH2, NSF, RSL24D1, ZEB2, SUCO, SOD1, ARMC2, KAT2B, RPS27, STX12, KIF26A, OBI1, TMSB15B, MICAL2, ING3, NDUFS2, UBE2R2, SOCS4, KCNH3, ACTB, SIVA1, PYHIN1, GARRE1, FCGR2B, BCOR, SEC31A, RPS27A, CYP27B1, SPTBN1, DNAJC11, GID8, EIF3F, RPL15, CD79B, C1QBP, XTBD1, TMEM54, BTBD2, BCS1L, HECTD3, PABPC5, KIF22, RPL9, NDUFS8, UBE2J1, AP1M2, MBNL2, DICER1, NAA10, ZSCAN12, APBA3, HINT2, PLCXD1, NOSIP, AP1G1, SPSB1, SNX19, CLEC2B, KLHDC4, DGAT2, HSPA13, DCAF4, ADAT2, GCNT1, CREB5, SS18L2, GRAMD4, GNPTAB, CAPN2, UBL7, TMEM106C, TBC1D22A, TPM3, GDPD4, HAGHL, ID3, NXPE3, CTHRC1, MBOAT7, LCLAT1, SACK1A, COL5A1, NPHP4, TTLL5, ZCRB1, HSDL2, CAPZA1, ZNF536, FCF1, CCT5, ZNF318, BOLA3, SMIM20, SLC29A2, KLHDC10, ROCK2, KLC1, STOML2, ADAM19, GGA1, CTBP2, TMEM145, ABHD2, OAZ2, MRPL3, PDGFD, COPG1, DEPDC1B, RPS15, HBD, GPX7, SGO1, SUMO1, R3HDM1, RPS15A, COA1, DHX37, LAMTOR4, EEF1AKMT3, PIK3AP1, RNF38, STIL, IMPDH1, PGS1, MRM1, PALB2, URM1, MAPK7, SLC25A46, HSF1, PABPC4L, KIF1C, SPAST, TLR10, PCSK9, ANKRD24, ZBTB44, ZNF28, ISCU, RPP25L, IFT56, SRSF11, SMIM12, VPS28, METTL1, AKAP5, PGBD3, CTSV, SNX8, SIDT2, MRPL46, KCNH8, RPL7A, LARP4B, APBB3, RALBP1, LAPTM4B, RASIP1, ITGAX
Column: 12263_2019_633_MOESM1_ESM.xlsx-Sheet1-Gene_symbol
Caption: non-responders (p ≤ 0.05). Of these transcripts, 458 transcripts had a lower expression while 45**1**  List of genes with a significantly (p ≤ 0.05) different baseline expression in responders compared to non-responders adjusted for age and gender. (XLSX 671 kb)

Paper: PMC6485081
